Paper: PMC12295805
Source: Rummagene, which extracts columns of genes from supplementary tables. Genes are given as human symbols even where the study used another organism, and not in the table's order.

Column: ijms-26-06841.nxml-Table_1-Endometriosis_and_SLE-Associated_Gene
Genes (12): FOXP3 IL6 IRF5 TP53 FCRL3 NFKB1 PTPN22 IL10 IL12B ESR1 STAT4 MTHFR
